Paper: PMC3864908
Gene lists read by software from the paper's tables and supplementary files (Rummagene). Names were converted to human gene symbols, whatever the organism studied; row order is not kept.

Column: pone.0082154.s002.xls-Sheet1-Gene
Caption: **Table S2**  Results of the variant prioritization by Exomiser. (XLS)  Click here for additional data file
Genes (556): A2M, ABCA1, ABCA12, ABCA13, ABCA2, ABCD1, ACAN, ACIN1, ADAMTS10, ADAMTS19, ADAMTSL1, ADGRG6, ADH6, AFF3, AGAP4, AHDC1, AHNAK, AHNAK2, AIP, AKAP8L, AKAP9, ALDH16A1, ALDH3B1, ALDH3B2, ANGPTL5, ANKFN1, ANKLE1, ANKRD36, ANKRD36B, ANO8, AOAH, AP1B1, APOBEC3H, APOL2, AQP12A, AQP12B, AQP7, ARHGEF10L, ARSD, ASPM, ASXL1, ATAD2B, ATAD3B, ATG2A, ATG3, ATG9B, ATM, ATP2C2, ATP7A, AVIL, AVPI1, AXL, B4GALNT3, BBS2, BCL2L15, BCL2L2, BCL6B, BCLAF1, BCORL1, BMP3, BMP8A, BRSK1, C17orf100, C1QTNF9, C1orf174, CACHD1, CACNA1B, CACNA1C, CACNA2D2, CACNB2, CALCRL, CAP1, CASP12, CCDC66, CCR1, CD177, CD180, CD207, CDC27, CDRT15, CDT1, CEACAM20, CELA1, CELSR3, CENPQ, CEP126, CES1, CFAP251, CHST15, CKAP2, CLASRP, CLCN2, CLCN6, CLCNKB, CLIP1, CLTCL1, CNOT12, CNTN5, CNTNAP4, CNTROB, COL26A1, COL4A1, COQ4, CPXM2, CRB2, CREB3L1, CROCC, CSF1, CSPG4, CTU2, CUBN, CUX2, CWC15, CYFIP2, CYP4F2, CYP4F8, DBN1, DCAF7, DCHS1, DDX60L, DGKH, DGKK, DIXDC1, DLK1, DMD, DMKN, DMXL2, DNAAF3, DNHD1, DNPEP, DPEP2, DRC8, DSC3, DSG3, DSPP, E4F1, EEFSEC, EHBP1L1, EI24, EIF4G1, EMG1, EPCIP, ERGIC3, EXOC6B, EXPH5, F8, FAM131C, FAM153A, FAM167A, FAM186A, FAM47A, FAM81B, FAM86B1, FAM86B2, FAT1, FAT2, FBLN1, FBRSL1, FBXW10, FCGBP, FCGR3B, FN1, FNIP1, FOCAD, FREM2, FRG1, FRG2B, FRMD4A, FUT5, FYCO1, GDPGP1, GIGYF2, GLB1L3, GLYR1, GNA15, GOLGA6L10, GOLGA8A, GPC2, GPHB5, GPRIN1, GPRIN2, GRIK5, GRIP2, GSTT2, GUCY2C, GXYLT1, GYPA, HAVCR1, HECTD1, HEMK2, HERC2, HFM1, HIVEP1, HLA-DQA1, HLA-DQB1, HLA-DRB1, HLA-DRB5, HNF1A, HNF1B, HOMEZ, HOXC11, HOXD3, HRNR, HSF5, HSH2D, HYDIN, IGFN1, IL17RC, IQCH, IQGAP2, IST1, ITGB2, ITPR1, KATNIP, KCNJ12, KCP, KDM4B, KIF20B, KIF3C, KIR2DL1, KIR3DL2, KIRREL2, KIZ, KLK4, KLRC3, KMT2C, KMT5B, KRABD3, KRT6B, KRTAP10-10, KRTAP10-6, KRTAP4-5, KRTAP4-7, KRTAP4-8, KRTAP4-9, KRTAP5-5, KRTAP7-1, KRTAP9-8, LAMA3, LAMA4, LCE2C, LCE4A, LGALS9, LILRB3, LIN37, LIPI, LNP1, LRCH1, LRTM3, LTBP1, LTBP4, LYAR, MADCAM1, MAGIX, MAML3, MANEA, MAP3K1, MARK3, MEAK7, MEOX2, METTL8, MFN1, MMP12, MPRIP, MSTO1, MTF2, MTG1, MUC12, MUC16, MUC17, MUC2, MUC20, MUC4, MUC5B, MUC6, MUC7, MYEF2, MYH7B, MYLK, MYO15B, NAALADL2, NACAD, NADK, NADSYN1, NBPF1, NBPF10, NBPF9, NCOR1, NEFL, NLRC3, NMUR2, NOMO1, NOTCH2, NOX4, NPEPPS, NPRL3, NR2E3, NRK, NTNG2, NUCB2, NUDT22, NUTM2D, NWD1, OBSCN, OR10G9, OR11H12, OR14A16, OR1L6, OR2C1, OR2C3, OR2T12, OR2T29, OR2T3, OR2T34, OR2T4, OR2T5, OR2T8, OR4C13, OR4C3, OR4C45, OR4C46, OR51A2, OR52N1, OR5B12, OR5W2, OR8H2, OR8H3, OVCH2, PABPC1, PADI6, PATE4, PCDHA4, PCDHB6, PCDHB8, PCDHB9, PCDHGB3, PCK2, PCLO, PCMTD1, PDCD1LG2, PDE11A, PDE4DIP, PDLIM5, PER3, PHKA1, PIF1, PIGN, PIK3R6, PITRM1, PKD1L2, PLCD3, PLEKHA2, PLIN4, PLXNC1, PLXND1, PNLIPRP2, PNPLA7, POLR3K, POM121C, POTEC, POTEF, POTEM, POU2F1, POU5F1B, PPEF2, PPFIBP2, PPIAL4G, PRAMEF1, PRAMEF10, PRAMEF2, PRAMEF22, PRAMEF4, PRAMEF6, PRB1, PRC1, PRDM15, PRDM9, PRG4, PRH1, PRIM2, PRKD2, PRKDC, PROSER3, PRSS1, PRSS37, PRSS57, PSPH, PTPN21, PTPRH, PTPRS, PUS1, PYY, RABEP1, RADIL, RAET1L, RAI2, RBIS, RBM20, RBMX, RBMXL3, RFPL4A, RFX7, RGMA, RGPD3, RGPD4, RIBC2, RMDN2, RNF213, RNF40, RP1L1, RPL14, RPSA, RRBP1, RSPO1, SACK1H, SALL4, SCAMP1, SCFD2, SCN10A, SCUBE2, SEBOX, SEC22B, SEMA6A, SENP3, SERPINB3, SH3KBP1, SHOC1, SKA3, SKIDA1, SLC12A1, SLC12A8, SLC25A52, SLC26A2, SLC37A4, SLC38A3, SLC46A1, SLC5A3, SLC5A9, SLC6A7, SLCO2B1, SMAD5, SMC1B, SNRPC, SNX32, SON, SORD, SOS2, SOWAHA, SPAG11A, SPANXC, SPATA20, SPATA31A6, SPATA31C1, SPATA31D4, SPDYE5, SPECC1L, SPIN2A, SPON1, SRA1, SRGAP2, SRSF8, SSC5D, SUMF2, SUPT20HL2, SUSD2, SYCP2L, SYDE2, SYNE1, TAB3, TAF1C, TAL1, TAS2R30, TAS2R31, TBC1D3C, TBC1D3G, TBXAS1, TEX13A, TF, TIMM23, TLR5, TMEM120A, TMEM225, TNC, TNFRSF8, TNRC18, TPM2, TPTE, TRAPPC8, TREH, TRIL, TRIM42, TRIM50, TRIOBP, TRMT5, TRMT9B, TRPM3, TRPV3, TSGA10IP, TSSC4, TTC38, TUBB8, TUBGCP6, UBA1, UBAP2, UBXN8, UGT2A1, UHRF1, UNC13A, UNC93B1, USF3, USP6, VBP1, VCX, VCX2, VCX3A, VMA12, VN1R1, VNN2, VPS11, VSIG10L, WASHC1, WDR13, WDR25, WDR87, WDSUB1, WWOX, WWTR1, XKR3, XKR5, XRCC1, YTHDF3, ZAN, ZBBX, ZBP1, ZBTB40, ZBTB8A, ZMAT1, ZNF133, ZNF141, ZNF208, ZNF274, ZNF347, ZNF407, ZNF469, ZNF518A, ZNF595, ZNF607, ZNF626, ZNF676, ZNF705G, ZNF717, ZNF814, ZNF98, ZNG1F, ZSCAN20, ZSCAN26
